Source: Rummagene, which extracts columns of genes from supplementary tables. Genes are given as human symbols even where the study used another organism, and not in the table's order.

Genes (11): ASH2L, HCFC1, KAT8, KDM6A, KMT2A, NCOA6, PAGR1, PAXIP1, POLR2B, RBBP5, WDR5
Column: v1.xml-Table_2-Mammals

Paper: PMC2873088
